Gene lists read by software from the paper's tables and supplementary files (Rummagene). Names were converted to human gene symbols, whatever the organism studied; row order is not kept.

Genes (23): ARX CCN4 CHGA DEFA1 DPP4 GIP GIPR GLP1R GLP2R INSM1 ISL1 LMX1A LYZ MUC2 NEUROD1 NEUROG3 NKX2-2 PAX4 PAX6 PYY SOX4 SOX9 SPDEF
Column: ijms-26-11127.nxml-Table_1-Cell_Type

Paper: PMC12652218
